Paper: PMC10293211 (part 3 of 5)
Source: Rummagene, which extracts columns of genes from supplementary tables. Genes are given as human symbols even where the study used another organism, and not in the table's order.

Column: 41598_2023_37606_MOESM5_ESM.xlsx-PART_heat_cmap-cluster
Caption: Supplementary Information 5
Genes (7): C3, C2, C9, C5, C4A, C7, C6

Column: 41598_2023_37606_MOESM2_ESM.xlsx-COVID-19_vs_Controls_T1-gene_id
Caption: Supplementary Information 2
Genes (1183): CCNA2, GYPC, MXD3, MGAM, ABLIM3, ZNF502, SP110, UPB1, IFITM2, GGH, QPCT, CES1, KIF14, TLE4, POU2AF1, PFDN5, ARG1, MS4A7, TMEM161B, AKAP11, RAB19, AKIRIN2, ENOX1, HPDL, FRMD3, TK1, IL17RA, EPSTI1, GTPBP2, EPOP, CACNA1E, CLEC4E, DEPP1, IL11RA, APOBR, MCEMP1, NKX1-2, WDR86, RFLNB, TRIP13, AP1S2, BAMBI, RPL21, ZXDB, FCAR, ERLIN1, RRBP1, H2BC11, SPATC1, RTKN2, HPSE, TIMM10, C3AR1, TRAFD1, VASP, MYBPH, CLEC5A, RPS2, ABTB3, CD8B, GP1BB, RPS4X, OSM, SNCA, CPVL, ZNF268, IFIH1, H4C4, RORA, PTX3, H3C12, S100A8, NPC1L1, RNF213, CD14, MT1A, LY6E, NECTIN2, CACNG6, EGFL7, NRGN, ACSL1, BPIFB2, ATP1B2, CKAP4, IGIP, CTTN, HLA-DQB1, HSD3B7, ZNF354B, GCSAM, RAP2B, NUSAP1, SOCS3, CDC25A, PBK, CTSF, EPB42, CA4, SCO2, BPI, H2AC13, ABCA1, MYBL2, CYLD, PLIN3, FBLN5, CEP295NL, ZBP1, JUP, QSER1, NLRC3, H2AC16, AP5B1, PRKCD, HMMR, MGLL, LAMB1, CTDSPL2, CBS, MEX3D, RPL7, PARP14, GMPPB, SELP, COMMD6, BBOF1, TIGD3, CACNB4, FFAR3, GTSE1, TDRD7, PTTG1, TIAM1, S100A9, LOC100996701, GPR20, CEACAM1, RPLP0, MS4A4A, GRAMD1B, PNMA6A, H1-5, LMNB1, CMTM5, H2BC9, TUFT1, OLIG1, LIMK2, KRTAP19-2, RNF19B, RGL4, GGTA1, MX2, KCNE5, LCE1B, CENPF, CD28, CA5B, SLC3A2, RPL34, PARD3, KRTAP2-1, ALOX5AP, SEMA4A, TRIM22, ZNF480, TRPM2, KLHDC7B, KCNN3, RTN1, HMX2, CENPM, CCL2, ZFP30, CHI3L1, HLX, TC2N, PAGE2B, FAM76B, AMPD2, LGALS9, KLRB1, PLEKHB2, H2AC19, SELENBP1, MS4A2, HLA-DPA1, PLA2G7, ICOS, TRAF5, RPS29, VMO1, NADK, CDCA5, LAMA3, MZB1, OR1S1, SPATS2L, STRADB, MDK, CTSA, SLC45A3, SLC66A3, RAD54L, ITGB3, NEFL, UPP1, ZNF684, LGALS2, SH3YL1, GCNT4, OTX1, SMIM1, ARL14EP, ECE1, CTNNA1, TMTC1, CD3D, RNASE1, ZNHIT3, SPOCD1, NAB2, FGF13, OAS2, LILRB3, OR10A4, UBQLNL, HLA-B, MT-ND3, LRRC75A, RPL27, RMI2, APOL2, HP, PDE3B, PADI4, PDIA4, TMEM14C, APOL6, LCN2, LRRD1, MCM2, PDE4D, PLEKHA1, FXYD2, NDRG2, FCRL5, STAT2, WARS1, GINS1, ZNFX1, H3C2, NOXA1, FAM180A, RPL31, LOC102724652, GSN, TLR2, C20orf141, RASGRP1, IL4R, OR52K1, WFDC3, ZNF540, CTSO, RETN, ZNF579, GBP1, PTGDR, AZU1, MOV10, ZNF112, CDC42EP3, NEURL1, ETS2, PLAUR, CYB561D2, TAP2, MS4A14, KBTBD3, ICAM1, ALOX12, AIM2, PDLIM7, LEF1, PARP10, TMEM140, EXOC3L1, DHRS13, RPL6, TPST1, ANXA3, CENPW, RBCK1, DHRS9, TSSK4, PPARG, MKI67, ZRANB2, SELL, RPS17, AGRN, MSRB2, ARPC5, ADAMTS10, MEX3C, RAB20, PNMA5, IL1R2, RPS23, KIFC1, RCAN3, CNTNAP3, C12orf57, SPTLC2, IFI35, H2AC12, GLDC, MPIG6B, EIF3L, SLC6A12, TDRD9, TROAP, FPR1, FLOT2, CLEC1B, H2AC4, GINS2, TNFRSF25, KLF9, MAL, ZNF83, PTGDR2, H3C10, FHIP2A, PIK3R1, DDX60, LDHB, FAM181A, HLA-DPB1, JPT1, IL18R1, SIGLEC1, CNTNAP3B, ZC2HC1A, HLA-DOA, MPO, RPS28, ZCCHC2, CST7, FKBP11, FAH, ZNF438, CXCR1, OIP5, CNOT7, EEF1B2, ANKFY1, GADD45A, PID1, LALBA, RELL1, GP6, TMEM63C, FAM169A, SLC25A6, TAGLN, TRAF1, NFIL3, H2AC21, NOP53, PTAFR, SAMD9L, CGAS, LKAAEAR1, PRSS36, DHX58, PDIA6, RPL26, IFI16, ZNF608, IL18RAP, PLBD1, TMEM204, TBC1D4, MRPS35, LONP2, ASB2, C2, RPL35A, OTP, TP53I3, ADAR, KLF12, SLPI, HAPLN3, EEF2, DRC8, CLEC4D, H2AC14, CYSTM1, TREML1, RPL23, CCN3, CLIC4, HERC5, SPNS3, GALNT14, RBM20, ADRB2, SORT1, GPR27, RAB32, HLA-DMB, STPG3, ITM2A, RNF11, RYK, C1S, PLCB1, RPL15, PIK3AP1, HMGB4, PARP9, LANCL1, SYT17, NLRC4, RUBCN, SKAP1, TFAP2A, CR1L, ADH5, NFXL1, LEPROTL1, IFI44L, PTGS1, RPS27, PASK, RFX7, GNA15, ARL4C, RPS18, NEXN, IFIT5, GATA3, JPH4, APMAP, PYCR1, GADD45B, MICB, RPS24, HBQ1, SPAG5, KIAA0319L, SERPING1, CLEC10A, KIF1B, MILR1, RLIG1, MVB12A, SARM1, OR2W3, SECTM1, MAFG, TNFRSF17, DTX3L, ATF3, CACNA1A, KCNQ3, RSPH9, RPS16, CSGALNACT2, C1QB, RPS25, SYNE1, APBA2, CDKN1C, FKBP5, DNAJC13, H3-7, KLKB1, RABGAP1L, STAC3, TNFSF15, SLC2A14, MTF1, CENPA, FCRL3, NFE2, MKRN1, FCGR1A, PPARGC1A, FMO5, ITGA7, RPL29, CFAP97, GRAMD1C, ANKRD22, MAPK4, PATL1, BST1, GPR162, EEF1G, EEIG1, RGCC, IRAK3, RGS12, UGCG, SCGB3A1, SEMA4C, TAP1, HOPX, NELL2, CAVIN3, SMTNL1, KLF8, CXCR6, LILRA6, JPH3, HOXA10, HESX1, SOCS1, RPS6, MARCKS, PROK2, TNFAIP6, OAS3, MT2A, CARD16, CDCA3, SMN1, SLC4A7, TYMS, POLR1C, EIF2AK2, IKZF2, TCN2, UBASH3A, CLIC5, TNFRSF4, CDK1, GK, RPL4, CROT, RPL13, SLC6A19, SIGLEC5, FAM131C, HIGD2B, COL11A2, PLAC8, IGFBP2, C13orf46, BASP1, TPPP3, RPL10L, INSL3, C10orf105, MAP2K6, H2AC15, KLRC1, XCL1, H2AC8, ZC3H12B, ITGAM, CNIH1, CARD6, SLC51A, CLC, DPYS, PEAR1, GCH1, H2BC21, CRIP2, SERPINA1, EIF3F, SP100, SAT1, SUN1, KIAA1958, HK3, RACK1, TPX2, FHL2, DSC1, PFKFB3, RPS3, CD96, STAB1, ZCCHC18, PTCRA, AMIGO1, ISG20, IFIT1, NOG, KIR2DL4, ANKRD42, RIGI, APOBEC3B, FBXO6, TNFSF10, GPR183, KIRREL3, RPL9, MT1E, ZSWIM7, CCDC14, TNNT1, TMT1B, ELMOD3, KLHDC8B, CLSPN, ABCB9, ETV7, SKA1, PYHIN1, CD200R1, UBE2Q2, TMEM158, MTERF4, FFAR2, B4GALT5, BAG1, OVGP1, E2F7, CHAC1, ITM2C, RNF208, NT5M, DEFA3, H2AC17, RPL39, INPP4B, IL17REL, SLC2A3, NDC80, TGFBI, H2BC13, SLC22A4, TRIM38, BEX2, CD177, GPR42, PCOLCE2, CCDC71L, LRFN1, TEDC2, RPS12, GATA2, RPS6KA5, SIGLEC14, GAS2L1, KRTAP23-1, CEP104, NT5C1A, FANCA, PDP1, IFITM3, RALGAPA1, DTL, PIWIL4, OTOA, CHST8, NCF4, NUB1, RPL18A, VPS51, RPLP2, ACTA2, HSF2, MCM4, BICDL2, PMP22, LTF, CSRNP1, CFAP36, SORBS3, BIRC5, FPR2, KLHDC2, GPR171, SH2D1B, PARP12, BEND7, GBA1, NTSR1, KRT31, CPNE5, MFNG, PSTPIP2, LRFN2, SP140, OASL, CDK5RAP2, FOSL2, CSF1R, DNAI2, AEBP2, RPS5, TGFA, TNRC6A, TCTN1, VIPR1, POGLUT1, GLIPR1, CRISPLD2, ZNF22, H3C7, IFI30, ACTN1, IFIT2, G0S2, GBP6, FOXM1, DPP4, FAM20A, RPS27A, GNG14, BST2, IFI27, CSF2RB, CYP4F2, MCAT, HLA-DQB2, CYP4F12, SUCO, DDAH2, DCAF12, AOC1, EXOSC4, ZNF550, TBC1D8, CORT, SMR3A, RPS20, OTOF, SRSF6, H2BC5, PLEK2, ACOT7, OGT, CD3G, SLC9A1, STYXL1, PURA, CREBL2, SH2D1A, TMEM119, MT1HL1, TMEM106B, KLRG1, SIGLEC16, BNIP3L, IL1RAP, GRN, ARHGEF11, OLFML2B, STEAP4, HLA-DRB5, BUB3, PKM, ST3GAL4, ADAM21, KIF2C, FBL, CXCR3, PGLYRP1, FAM117B, PRKACB, CEACAM6, TRAT1, FSTL3, LAP3, MATK, SMOX, MYBL1, SPC24, NAT10, ANGPT1, PHACTR1, CHMP5, KCTD14, PTGER4, SIPA1L2, CCR1, STAT3, BUB1, ACRBP, CCNB1, TTLL8, TCF7, ALKBH7, FBXL16, CMPK2, KLRC4, RHOBTB1, H4C8, ECRG4, CTSG, PRIMA1, STAT1, H2AC7, ITGA4, CDT1, ACOXL, RGS4, MX1, IFIT3, H3C15, ELANE, S100A12, PI16, NTNG2, PCMTD2, TLN1, KLRF1, EIF4G3, LTB4R, OAS1, IL5RA, CR1, HNRNPA1, ANTXRL, ZFAND1, GZMA, CYP1B1, TPPP, ITLN1, FGD4, FOLR3, H2AC11, NYX, RAVER1, DBN1, EEF2K, SLCO4A1, LHFPL5, CEACAM8, SMPD3, BCL3, OPLAH, KCNJ15, DISC1, CD244, A1BG, MXD4, PCLAF, PHGDH, COX7C, STYX, SLC7A5, IGLL1, TGM2, UBE2S, H3C13, PRR23D1, MGST1, RTP4, SPI1, H2AC6, CAPN1, KLF1, ALPL, LRG1, PTMS, CDC45, LDLR, TIMP2, PRRG4, DCAF17, PRSS33, RPS15A, GBP5, CPAMD8, H2BC15, PNMA6E, JCHAIN, SLC38A1, BAALC, H3C8, H1-6, RBM3, KLHL3, DNASE1L3, GABRP, CNOT6L, PAGE2, DPM2, CA8, GARRE1, H2BC3, SHCBP1, HLA-DRA, SHKBP1, ADM, PNPLA1, MGAM2, KIAA0040, EIF4E3, CLU, SLC2A4RG, DEFA4, CAMP, GPR141, TRABD2A, CCNB2, PLSCR1, CHEK1, CD52, HINT1, PRTN3, IFITM1, SPINK2, PRG3, ZWINT, NAP1L1, CCDC78, RAD51, MMP9, PIGM, OLFM4, IGF1, RPL5, CTSD, CRISP2, NUBPL, IL27, RPLP1, S100A11, RPH3A, DMAC1, RSAD2, GPSM1, RPS21, PHF11, CDCA2, USP18, CCR3, GPR34, FERMT3, MYL6B, RPS3A, HAGH, RPL10A, GZMK, TLE5, IFI6, RPS8, ASPH, SLC26A8, GBP3, TFF3, HSPA1B, PDZK1IP1, RPL22, PML, TTC39C, SCARF1, GPR88, LGALS9C, FLOT1, GPR68, GALM, UBE2C, RPL11, ZDHHC11B, NAPA, CD274, TNNT3, LGALS3, SQOR, HPR, CD40LG, POR, ZNF418, GOLGA8A, ZNF831, CD38, AGTRAP, SLC16A3, HLA-DQA1, PTGR3, HDC, RPL17, UBE2L6, ESCO2, ADCY4, NKTR, RPL3, HERC6, CYB5R2, H2BC17, ARHGEF10L, CHIT1, ITGB5, THEMIS, PDGFA, TCN1, KNL1, GTPBP1, TMEM272, BIK, ISG15, SLC25A39, BATF2, SCN9A, RPS10, RPL30, SERPINB1, FOXH1, APOL1, SLC38A10, UNC93B1, ZNF302, SHISA5, LOC101926994, CAMKK2, SLC2A5, IFI44, SGK1, ACOX2, TPT1, XAF1, CDK14, PKMYT1, LPAR6, RNASE2, ITGA2B, ATP9A, SPP1, DDHD2, GPR78, MAPK14, MT1B, EIF3E, TOR1B, ASPSCR1, BMX, PPDPF, MANSC1, IL1RN, CEACAM3, H2BC14, BCL6, IRF9, VSIG10L2, MRPS25, EXT1, RPS13, FMNL1, SEC14L3, LAMP3, RPGRIP1, CPA3, TNFSF13B, SAMD11, DHCR24, USB1, MMP8, HES4, LDLRAD4, SLC1A3, GYG1, SREBF1, MYCL, HSPA6, FCER1G, RPL35, ACKR3, NOD2, ANKRD33, ENOSF1, TRIM25, GBP2, KREMEN1, TXNDC5, PGD, SLC25A36, CASP1, RHBDF2, TRIM21, PRC1, RPSA2, DYRK2, ADCY3, TMEM267, CCDC194, RPL13A, GPR84, ACVR1C, SLC27A5, FCER1A, TOM1, SPC25, UCHL1, C21orf58, ASPRV1, GADD45G, TOMM7, RPL24, CEP55, MINDY1, TP53I11, THEM4, NAIP, IRF1, USP53, NT5DC2, SDC1, BRICD5, E2F1, ZFP90, EPHX2, OR52K2, RPS14, EPHB1, SAMD14, H3C4, LGR6, MYL9, IRF7, RPL41, MRC2, CAPG, TECPR2, RORC, BATF, PSAT1, DYSF, ZYX, TLR5, DDX60L, HLA-DQA2, KPTN, EGF, GRB10, ACSM5, MYBPC3, ZC3HAV1, LILRA5, DIAPH3, PRL, TBATA, ARSB, SAMSN1, GUCY1B1, MATCAP1, CXCL10, PLAAT2, AGL, IGLL5, LYPD2, IL7R, BACH1, TUBE1, TMEM42, PSMB9, DCANP1, AFF1, HJURP, BCL11B, PPP1R2, TMC4, SSH1, EEF1A1, CCRL2, MICOS10-NBL1, MCTP2, IL23A, H2BC12, TRIM5, ENHO, VPS36, LHFPL2, NOC4L, FBXL13, LRRN3, GBP4, RPS7, TMEM54, TBXA2R, BLVRB

Column: 41598_2023_37606_MOESM2_ESM.xlsx-COVID-19_vs_Controls_T2-gene_id
Caption: Supplementary Information 2
Genes (1083): SLC27A5, SPTB, SLC1A3, GBP3, RPL15, H3C12, GPR141, MATK, TC2N, CLU, ITM2A, AGPAT5, CTSA, CMIP, ANPEP, MT2A, GOPC, ITLN1, HOPX, IL11RA, CHST8, OLFML2B, DNASE1L3, CD52, AKR1C3, LAMA3, LMNB1, BIRC5, LRG1, IFI35, ARHGEF11, SMR3A, CD247, CCR1, BIK, BATF2, RPL34, H3C10, IRF7, AURKA, SH2D1B, LHFPL5, RPS29, HAPLN3, AIM2, LAP3, GBP1, UHRF1, LLGL2, ITGA4, RAD51, H3C13, SPC25, MCM4, FAM180A, CACNA1A, RNF11, MCEMP1, CD38, PARP14, LILRA6, ABCA13, RYK, ASPM, CCDC71L, TRABD2A, CENPW, ABLIM3, EXOSC4, CTNNA1, RPS8, MYLK, TMT1B, STMN1, PRKAR1B, HJURP, DYRK2, PLBD1, MYL9, CREBL2, TNNT1, SKA1, TNFRSF25, RPL13, FFAR3, HLA-DPA1, NES, GSN, RPL41, ALPL, CR1L, H2BC17, RPL10L, H2AC12, AP1S2, PTGER4, GPR27, RPS27A, ADAMTS10, DEFA3, NADK, SIPA1L2, F2RL3, ZNF721, ACKR3, TMEM267, CRYM, H2AC16, H3C2, PDP1, MYBPC3, RALGAPA2, FBLN5, H3C4, IFI27, BEX3, PRNP, FSTL3, SAMD3, RBM20, PI16, H3C8, EGFL7, H2AC19, MCAT, DEFA4, DDX60L, HPDL, PTCRA, NEFL, PPIP5K2, ACSM5, FHL2, E2F7, CHAC1, FBXL16, ISG15, LRRD1, ROPN1L, LRCOL1, AMFR, GABRP, CFAP36, KREMEN1, TSPAN9, KBTBD3, TFPI, H1-5, H2AC7, VMO1, EEF1B2, MANSC1, ACVR1C, GRB10, PKM, GBA1, PGD, SLC51A, TPT1, SORBS3, CEP104, EIF4E3, SLC2A4RG, ANKRD42, STPG3, FCRL5, GRN, CSF1R, IFITM1, IL23A, RPS23, HLA-DQA1, CACNB4, CD2, SCARF1, MPIG6B, NKX1-2, C10orf105, XAF1, LGALS2, MAFG, RPS17, RPS21, ANXA2R, ZBP1, ZNF480, H2BC5, FBXL13, RPL3, TGFB1I1, HLA-DQA2, ICAM1, HLA-DPB1, NOP53, MZB1, DMAC1, TFF3, SLC6A4, LYPD2, SPC24, LY6E, CLEC1B, NPC1L1, ESCO2, APMAP, RPS5, ASPH, CCNB2, CHPF, ATP1B2, KCTD14, CNN1, ANTXRL, UBE2Q2, SMIM1, RPL21, PASK, BNIP3L, FAM117B, OTP, CTSD, ABTB3, PRIMA1, MYBL2, SLC38A10, RPS10, JPH3, EPHX2, MCTP2, CEACAM3, ACOT7, RNF19B, CLC, SPOCD1, OAS1, GPA33, KLRC4, MS4A2, IL2RB, TRIM5, GZMA, TXNDC11, C21orf58, FANCI, REEP5, CRISP2, GPSM1, CACNG6, PLEKHB2, ALOX12, TIGIT, SARAF, DTL, CCNE1, GADD45A, FGF13, PCOLCE2, RTN2, NOG, RTP4, EIF3E, ZSWIM7, HK3, FRMD3, DCT, NT5DC2, RPL27, FHIP2A, PANK3, WDR86, HOXA10, ZNF502, TMEM181, ARG1, CYLD, FAM181A, RNF141, LPAR6, ZNF608, CKAP4, PADI4, AMPD2, RALGAPA1, RPL9, CORT, QPCT, RGL4, KLRD1, EEF1A1, RFX7, BAMBI, CAMK1D, C2, IFIT2, RPS24, TMEM263, OLFM4, NFE2, CLIC4, LCN2, RPL13A, LAPTM4B, CDCA5, NMUR1, TUBE1, GMNN, ACTN1, SHISA5, LRRN3, GCNT4, OIP5, ZNF302, CDCA2, TMEM161B, MPO, RNF213, QSER1, C3AR1, TREML1, RAB20, CIT, BEND7, TMX3, ICOS, GBP2, SEMA4C, C1S, UPB1, PLAAT2, GAS2L1, TMEM119, BUB1, ENHO, RHOBTB1, H4C15, CES1, SLC25A36, H2AC13, PLEKHA1, CDC42EP1, CD274, ASPSCR1, ZNF438, KIFC1, MBNL2, GPR183, KIF1B, CCNB1, STAT4, RPL7, JUP, IL1RAP, MYBPH, ANKRD34B, PRTN3, FAM131C, GPR88, JCHAIN, OTOF, MEX3C, CNIH1, DCAF17, PLIN3, TPPP3, RPL26, H2BC9, GM2A, TAGLN, STON2, GZMK, H3C15, PDZK1IP1, EGF, H1-2, GPC4, CD8B, SAMD11, GATA3, SIGLEC14, ZC3H12B, COMMD6, H2BC11, OXCT1, GRAMD1B, RLIG1, MGLL, SMTNL1, TAP1, PRC1, FMO5, PML, FABP5, NLRC3, MKI67, PTGS1, CDC45, GNPDA2, TRAT1, CD3D, TRIM22, APP, DHCR24, HLA-DMB, TCF7, RRBP1, AZU1, RSPH9, EPB42, IRAK3, ABCB6, CD24, E2F1, SLC9A1, PIWIL4, PTPN4, KLRK1, MOV10, IFI6, LAMB1, UFL1, MCM6, SLC22A4, TMEM204, ARPC5, RSL24D1, VIL1, LUC7L3, MEX3D, SAMD14, NKTR, C1orf198, TLN1, HBQ1, CPNE5, ROBO3, SYTL2, TGFBI, TNNT3, SLC2A3, FCER1A, GNAZ, RELL1, HDC, ECE1, RABGAP1L, CYSTM1, ZWINT, CEP55, PPARG, FKBP5, STAT1, H4C6, NAIP, KIF2C, MAP2K6, CENPM, TTLL8, CFAP97, WASF1, MCM2, CD40LG, TEDC2, AGPAT1, RPL30, AGRN, LANCL1, SPATS2L, GYG1, TDRD9, H2BC3, PAGE2, BMX, CD14, PHC3, PIGM, TLR5, PYCR1, MGAM2, G0S2, LRFN1, SHKBP1, SREBF1, ITGA2B, PTGDR, KLF9, RPL3L, EPSTI1, THEMIS, SKAP1, CHIT1, PURA, TP53I11, GLDC, MS4A1, HP, SH3YL1, H2BC13, ACOX2, BPI, PIF1, NELL2, IGF1, ZCCHC18, CAMP, TNFAIP6, DDX60, MGST1, KRTAP2-1, H2AC6, H3C6, KLHDC7B, H2BC21, BUB3, AKAP11, ZNF831, NTSR1, GPR174, KIR2DL4, NEURL1, RPL23, PTMS, SLC26A8, VIPR1, ACRBP, CA4, CDT1, RAD54L, PTX3, PTGR3, LEPROTL1, SLC2A5, COL17A1, OGT, ZFAND1, RORC, SUCO, GPR42, FOSL2, HAGH, AEBP2, RAB19, CYP4F12, ITGB5, DTX3L, EPHB1, KLF12, OR10A4, H3-7, ANKRD33, GPR68, INSL3, CLEC4D, IFI44L, PKMYT1, CROT, INPP4B, ACTR6, SPATC1, KLRB1, PSTPIP2, PDLIM1, SAMD9L, SLPI, UCHL1, H2BC15, ZNF550, ANXA8L1, HLA-DQB2, PLSCR1, SORT1, PRKACB, ITM2C, CYP1B1, CLPB, NYX, LCE1B, TBXA2R, PLCB1, CPA3, ACTA2, FOXM1, CR1, CEACAM1, KLRG1, KCNQ3, KRTAP19-2, H2AC15, CEBPE, LTB4R, FADS1, SPTLC2, KIF11, CMPK2, CDC42SE2, ITGA7, PFKFB3, PPDPF, CYP4F2, LILRA5, PLA2G7, FPR2, CNTNAP3B, CCN3, ZDHHC11B, GALNT14, VPS36, TSSK4, H4C4, MX1, RPGRIP1, CACNA1E, TNRC6A, CA5B, OTOA, TUBA8, B4GALT5, CLIC5, C14orf132, CCRL2, KCNN3, NAT10, ZNF92, CYB5R2, GNA15, C20orf141, ASAP1, PTAFR, IL7R, ARHGAP12, ADRB2, CDCA8, SCN9A, CDK1, CTSF, GINS1, STXBP2, ZBED5, PDIA6, AGTRAP, ACOT12, AOC1, IFIH1, DISC1, RPL5, EEIG1, UCK2, LIMK2, COL11A2, ABCB9, RPS14, MAL, H4C8, OR52K2, GFI1B, FOLR3, CRISPLD2, SLC38A1, OAS3, TTC7B, ZFP90, CEP295NL, PTTG1, H3C7, ZNF385D, OPLAH, CXCR6, H2BC12, RPL4, VASP, CBS, IKZF2, KIF14, CTDSPL2, IFITM3, DYNC2I2, TNFRSF17, CRIP2, MRC2, OASL, C1QB, SLC2A14, RNF208, EEA1, TCTN1, HMMR, ZNF418, H2AC8, PRG3, NRGN, XCL1, RUMY2, PDIA4, EEF2, TMEM54, GPR162, PLAC8, ADCY3, MSN, CDCA3, GGH, SPINK2, DIAPH3, IGLL1, COX7C, NEXN, ATP2C2, CDKN1C, MMRN1, GMPPB, ZNF112, GRPEL2, NOXA1, SCO2, CTTN, RGS12, ADORA2B, CDC14B, IL1RN, ZYX, ZC2HC1A, ZNF83, HAUS6, H1-0, RPH3A, MS4A14, PBK, FAM20A, RAB13, SLC7A5, DHRS9, IFIT3, SAMSN1, CDC25A, ARSB, ZNHIT3, SLC26A11, UBQLNL, MYCL, DPYS, KIRREL3, TFAP2A, ZXDB, CEACAM8, KLKB1, H1-1, RPL17, ABCA1, GCSAM, IL27, MGAM, GLIPR1, WNT4, C12orf57, CENPF, SLC6A19, YWHAH, HERC5, ZCCHC2, MAPK14, PRR11, ARL14EP, GNG14, PRRG4, CHEK1, PDE2A, SMOX, INHBA, GPR20, DSC1, SLCO4A1, ECRG4, STYX, DYSF, GCOM1, CDK5RAP2, HPSE, FCGR1A, HLA-DOA, SLC16A3, TMEM38A, OR2W3, TIMP2, RPL39, MSRB2, RNASE2, KPTN, CAPN1, MITF, SPAG5, TBC1D4, ADAM21, PARP9, NUSAP1, DCANP1, PYHIN1, GPRASP1, PCLAF, SQOR, EIF4G3, LGR6, HEMGN, BAG1, LONP2, GNG8, MIER3, ELANE, POGLUT1, GP1BB, RPS15A, GUCY1B1, CENPA, RPS7, AKIRIN2, ABCC3, TRIP13, CDK14, H1-6, UGCG, NDRG2, PLAUR, HMGB3, HPR, TP53I3, MS4A7, HINT1, ZNF540, DNAI2, PNMA6E, H2BC14, MAP1A, TMEM50B, ADM, MYBL1, FAM76B, TPX2, FCAR, GSKIP, ADH5, TCN1, HLA-DRA, CCDC78, TCN2, BMP6, RPS6, CNOT7, CCR3, ACOXL, CAVIN3, H2AC14, KLHDC8B, SELL, LTF, KRT31, NT5M, OAS2, SH2D1A, RETN, IGLL5, GALM, RPS27, ATP8A1, ZNF579, HIGD2B, PCMTD2, GTSE1, H2AC4, RORA, CD177, FGL2, TOMM7, SHCBP1, ACSL1, LDLRAD4, GINS2, GBP5, GRAMD1C, ARL4C, CEACAM6, OLR1, USP18, PNPLA1, B9D1, TRPM2, SELP, KCNJ15, HMGB4, TMEM158, CD28, TROAP, PAGE2B, LOC102724652, ELMOD3, PFDN5, FCGBP, NDC80, RNASE1, H2AC11, EIF2AK2, PSAT1, ZNF354B, KLRF1, CLIC3, CLSPN, GADD45G, KLHL3, ANXA3, USP53, GP6, SOCS3, PF4, FAM169A, KCNA3, ZNF268, MICU1, TYMS, GPR78, POLR1C, AQP10, S100A8, FERMT3, DPM2, RPS3A, POU2AF1, CD69, CTSG, PPARGC1A, CCDC14, PGLYRP1, PID1, GPR171, RSAD2, RGS4, ESPL1, SDC1, SSH1, CARD16, CTDSPL, FOXH1, ZNF529, GCH1, TRAF5, IL1R2, RPS6KA5, PLAG1, ZRANB2, LEF1, CTSO, F13A1, H2AC17, S100A9, ENOX1, CD244, MICOS10-NBL1, PRSS36, C10orf143, TK1, IL18R1, DEPDC1, LALBA, BACH1, CST7, MIB1, NAB2, NTNG2, NECTIN2, CMTM5, ASTN2, DDAH2, S100A12, EHD3, P2RX1, IL17REL, FBXO6, CLEC10A, SLC6A12, CETP, CSGALNACT2, RASGRP1, DEPP1, UBE2C, ATF7, ANKRD22, PCSK6, TIGD3, RPSA2, PEAR1, PARD3, UBE2S, MTF1, ATP9A, MDFIC, SLC4A7, LOC100996701, SEC14L3, GIMAP5, FKBP11, ANGPT1, KNL1, PRR23D1, IGFBP2, ETV7, MMP8, C13orf46, TMEM140, TXNDC5, APOBR, PIK3AP1, MAPK4, FAH, CUL5, ARHGEF10L, GPR84, IFI44, PDLIM7, CD96, MYL6B, DBN1, UPP1, FCRL3, PTGDR2, ZFP30, RPL31, A1BG, SPP1, TMC4, HLA-DQB1, NOC4L, PHGDH, OTUD6B, CCNA2, CD200R1, SCGB3A1, ACTBL2, BAALC, KLRC1, TPM1, GDF15, ATP2C1, KIAA1958, C4BPA, LY6G6F, HLA-B, NR3C2, CDC42EP3, MMP9, TMEM106B, TIMM10, TMEM42, GP9, RPL22, CXCR3, ITGB3, ANKRD9, RPS3, BATF3, GBP6, SPI1, SERPING1, FANCA, PPP1R2, LHFPL2, CDKN1A, TRAF1, GARRE1, SIGLEC5, TLE5, SP4, SAPCD2, MS4A4A, SIGLEC1, CAMKK2, ALG13, PCYT1B, AUTS2, STRADB, SYNE1, MRPS35, DLGAP5, RPS18, PDGFA, IFIT1, BEX2, LDLR

Column: 41598_2023_37606_MOESM2_ESM.xlsx-COVID-19_vs_Controls_T3-gene_id
Caption: Supplementary Information 2
Genes (717): FHL2, MYLK, TC2N, H2AC17, PRSS36, SLC7A5, FOXM1, PHGDH, RPL27, IL2RB, NT5M, SAMD14, CLEC10A, ATP1B2, GP1BB, CLEC4D, P3H4, OLR1, S100A12, CR1, STOM, SCN9A, CISD2, RHAG, MMP9, ANO2, SYTL2, TBXA2R, RPL39, NEFL, YIF1B, CAVIN2, USP53, PPP2R5B, LINGO2, KIF2C, MITF, MICALL2, ATP2C2, ARL4C, CFAP36, PIP5K1B, ALOX12, CD38, RTN2, TLN1, CEACAM8, OLFM4, AKR1C3, G6PD, H2BC5, H1-0, TMEM54, GNLY, GRB10, HAPLN3, PURA, E2F2, GTSE1, TFPI, CCR3, H1-2, TBC1D22B, ACTBL2, FADS1, CITED4, GPR68, MYBL1, MPL, PLBD1, MS4A3, GLRX5, GPR18, TNS1, ZNF579, EIF2AK1, ADRB2, LHFPL6, CDT1, IL1R2, IL11RA, IL23A, TMCC2, FCRL5, SLC2A5, TGFB1I1, GZMA, CLIC4, GYG1, CTSA, CCNB1, PRSS50, S1PR5, HP, E2F7, GCNT4, TWIST2, BEX1, ZDHHC11B, CYB5R2, CDCA3, NOXA1, IRAK3, GUCY1A1, HLA-B, SPTB, ESCO2, GSPT1, DSC1, FAM20A, HMGB2, DHCR24, NEDD4L, CD96, FANCI, MYB, NELL2, HOPX, CTSG, CMTM5, MPP1, NOL4L, OSBP2, NOP53, ARG2, HK3, LAPTM4B, SMIM1, AKAP19, C3orf18, TXNDC5, NLRC4, S100A9, MS4A2, RPS29, SLPI, HMMR, BPGM, RETREG1, CD177, RETN, UBE2H, STOX2, KLRD1, SEMA4C, BIRC5, PTGDR2, PEAR1, BUB1, PLOD2, NRGN, WASF1, ZNF678, SLC38A5, PTCRA, GNAZ, INHBA, MSI2, MOB1B, ESPL1, TSPO2, TMT1B, BMX, CLDN5, STON2, ELANE, CDCA2, KIF14, SLC6A4, RAD54L, RGS4, HLA-DPA1, ALG13, TIGIT, GRN, SLC6A9, KLHDC8A, H1-5, CEP55, GNG14, H2AC4, SLC24A3, RPL9, FCGBP, ZNF383, ST6GALNAC6, IGLL1, GIMAP5, EEIG1, GBA1, PCOLCE2, TIMP1, RHOBTB1, KLHL3, CD160, VTI1A, RIPOR3, F2RL3, IGFBP2, TPST1, MXI1, POU2AF1, DBN1, EPSTI1, VCL, SIAE, GYPE, STEAP3, HLA-DRB5, SELENOP, RPGRIP1, MCM4, ANKRD22, PF4V1, PARVB, TRAT1, FBXL16, TRIM10, RORA, CRISPLD2, PKMYT1, OASL, SARM1, SPC24, PTGDR, CYP1B1, GDF15, HLA-DMB, CA1, OVGP1, SLC4A10, FCER1A, MID2, PROS1, MGAM2, CDC45, PTX3, H2AC15, KCNK5, RNF10, ITGB5, VEGFC, SIAH2, TMEM158, SLC26A8, STAT4, NTSR1, UBE2C, SLC2A3, HLA-DPB1, EHD3, H2AC12, PLAAT2, SH2D1B, RAD51, TUBE1, SH2D1A, PNMA6E, RAB2B, GINS1, LMNA, CCNA2, LTF, SLC6A19, LCN2, GPR84, SORT1, DPCD, CPA3, OIP5, SLC22A16, ZWINT, ARHGEF37, CIRBP, H2BC17, ACRBP, ALAS2, ZNF385D, H2BC3, KIF11, DIAPH3, DYSF, FLCN, SGO1, YWHAH, PBK, MAP1A, ACOT7, RPL34, TPM1, EOMES, AMIGO1, LTBP1, DNASE1L3, WNK1, MPO, KRTAP19-2, CEACAM6, ASB2, MMP8, ZNF502, PKM, TIFAB, H2AC11, XCL1, RMI2, ZNF608, LRRD1, MICOS10-NBL1, PDE2A, CLSPN, PRC1, KLRB1, PTPN4, ORM2, CEBPE, NOG, POGLUT1, GFI1B, COL17A1, KLRC4, MS4A4A, MIMS2, ANXA3, MKI67, CD8A, XK, BOK, CBS, H2AC13, FAH, SERPING1, FADS2, ITM2C, LY6G6F, PADI4, PPARG, RPS17, TYMS, H3C15, CENPU, PTGDS, GADD45A, SEC14L3, PBX1, GYPB, KLHDC8B, GNG8, KLC3, BEX3, HJURP, DEPDC1, H2AC7, MMRN1, CDK5RAP2, IGF2BP2, PIWIL4, H2AC14, KNL1, ITGB3, ITGA2B, ABCB6, PTTG1, CALD1, H2BC14, UPP1, TMSB15A, YOD1, H2BC9, CYP4F2, ELOVL7, PID1, TSPAN9, CENPF, CYLD, CRISP2, AHSP, IL7R, H2BC11, CDK1, RAB32, TEX2, GPR174, H2BC12, LEPROTL1, ACVR1C, FSTL3, HBM, CCL4, MCM2, ASPM, TSPAN5, RUMY4, MCEMP1, IFIT1B, GSTM5, TRAF1, ZFP90, KLRK1, CRYM, TCTN1, GZMM, LPAR6, TRIP13, EIF5A2, H2BC13, SLC6A12, DTL, TIGD3, PPBP, FKBP9, SLCO4A1, PLIN3, HPR, PTGS1, CACNG6, E2F1, ABLIM3, THEM5, IGF2, CEACAM7, ANKRD34B, CTSD, HLA-DQB1, SLC14A1, CDC14B, NECTIN2, ACTA2, VIL1, LONP2, LRRN3, MGST1, FLT1, GLDC, RORC, RPS7, IQGAP3, KLF12, FCAR, CRTAM, ESAM, WDR86, CYB5R3, GAS2L1, CEACAM1, CTSO, APP, PLXNB3, PYCR1, CDKN2C, JAM3, MYL6B, APBA2, NDC80, MATK, PF4, TRABD2A, CIT, IFI27, SHCBP1, CDK14, ZNF540, TLCD4, PDGFA, TEDC2, KLRG1, NDRG2, PLEKHB2, PLA2G7, TNFRSF17, RHCE, CCNB2, ADAMTS10, MGLL, CD24, AQP10, GUCY1B1, CETP, PCLAF, DYRK2, TPX2, PLEKHA1, C1orf198, TUBB1, TACSTD2, MRPS35, MYL4, MZB1, STMN1, FANCA, SIGLEC5, IGFBP3, FAR2, CENPA, DNAI2, TENT5C, TBC1D4, RSU1, ITGB4, TARM1, GPR20, RAB13, TAL1, AURKA, IGF1, HK1, TTC7B, FAM169A, ARG1, SLC38A10, CLEC1B, PYHIN1, ACKR3, EGFL7, GINS2, VEPH1, QPCT, RNASE2, SPAG5, TK1, CLPB, SPC25, SMOX, EIF1AY, FECH, CD40LG, TNNT1, CDCA5, AIM2, TREML1, DLGAP5, PI16, EPHX2, MYBL2, GCSAM, NEURL1, CPNE5, CA4, GP6, CHPT1, SLC27A5, THEMIS, TUBA8, ATP8B4, H2AC19, ARHGEF17, ANK1, HLA-DQB2, TMEM38A, TUBB2A, PDLIM1, UHRF1, TMEM119, VWF, AMFR, HMGB3, TFDP1, PRKAR2B, SLC4A1, GMNN, HYAL3, CNN1, H3C2, KLRF1, PGLYRP1, CLU, FRMD3, BIK, TFF3, MPIG6B, NLRC3, BAMBI, GPR141, SKAP1, CLEC11A, HTRA1, CYB561D2, ZSCAN18, BMP6, LMNB1, FBLN5, PTPRF, ABCA13, ATP2C1, EGF, DMAC1, CD247, RPS21, ACOXL, CENPM, DEFA4, SELENBP1, ANXA2R, RPS18, S100A8, CHIT1, CLIC3, MYL9, LDLR, TRIM58, ZBTB20, CFAP97, NUSAP1, IGLL5, UCHL1, MAOA, NNMT, DMTN, PCSK6, AZU1, TCN1, ZFP30, CENPW, LLGL2, GPR183, TNFRSF25, DEFA3, RNF208, LHFPL2, GZMK, SNCA, JCHAIN, CD3G, LY9, ARL14EP, GGH, KLRC1, KANK2, CLIC5, CEP295NL, DNM3, TGM2, SH3BGRL2, FSTL1, GMPR, KCNN3, CAVIN3, H2AC16, TDRD9, SLC6A8, ABCC3, RIOK3, SKA1, ATP9A, PGD, SPOCD1, NT5DC2, HOMER2, RASGRP1, C1QB, PRTN3, SPARC, SELP, RPH3A, P2RX1, GP9, ZNF354B, TP53I3, IL40, RNASE1, F13A1, GSN, YBX3, H4C8, CD151, PRRT4, MSN, GALNT14, CTTN, C12orf57, ABCC4, NMUR1, KIFC1, ZNF831, MGAM, NCR3, SELENOM, B4GALT5, TMEM204, CDC25A, HDC, HLA-DRA, FAXDC2, CTDSPL, PASK, NTN5, CHEK1, SH2D3A, ITK, FERMT3, TROAP, ZNF83, ENDOD1, PARD3, INPP4B, CAMP, ECRG4, BPI, H3C10, CRIP2, OLAH, CKAP4, MCM6, TLE5, TMEM106B, PCYT1B, CTNNAL1, BEND7, ANKRD9, CDC42EP1, ZAP70, FOLR3, CAPN1, TCF7, NPRL3, HPSE, SDC1

Column: 41598_2023_37606_MOESM2_ESM.xlsx-Severe_vs_Moderate_T1-gene_id
Caption: Supplementary Information 2
Genes (67): ARG1, PRDM5, S100A8, CYSTM1, BTNL3, HPR, SLC51A, XRN1, ARHGEF10L, CLEC4D, ADCY3, CPD, LY96, BCL2A1, KLHL2, UGCG, SLPI, GPR162, IL1RAP, B3GNT5, S100A12, FCGR1A, PFKFB3, BMX, B3GNT2, RETN, CD274, CSF1R, PCOLCE2, CST7, OLAH, HP, RPL22L1, CDK5RAP2, FOLR3, P2RY14, BCL6, OTOF, CACNA1E, MCEMP1, TGFBI, OSM, IL18RAP, ANKRD22, RPL31, MMP8, FFAR3, CHSY1, FGF13, COX7B, MPEG1, ELAPOR1, IL18R1, TNFAIP6, ANXA3, GPR42, LGALS2, GNG10, GPBAR1, SOCS3, MGAM2, SCN9A, CD177, DRC8, IL1R2, ZNF267, NDUFB3

Column: 41598_2023_37606_MOESM2_ESM.xlsx-Severe_vs_Moderate_T2-gene_id
Caption: Supplementary Information 2
Genes (125): CR1L, EMP3, BTNL3, BEND7, GP9, NHLH2, PTGER4, PRDM5, IL2RB, MS4A7, MMRN1, OLAH, CD8A, MMP8, CLEC10A, RNASE2, P2RY6, TMEM51, LAPTM4B, BMX, PECR, RSPH14, LRRN3, GNAQ, PLA2G7, BEX1, ZNF608, TMEM119, TNFAIP6, PDE2A, MCEMP1, ITGB3, CACNA1E, TDRD9, PCSK6, C1QB, B3GAT1, CHIT1, S100A8, FCGR1A, AQP10, PI3, ALOX12, EGFL7, IL4I1, ITGA2B, CMTM5, C2, SLPI, SLC26A8, ARG1, CCN3, FOLR3, TGFBI, SULT1B1, S100A12, CSGALNACT1, PDK4, CSF1R, IL18R1, HLA-DRB1, TMEM54, CNTNAP3, CX3CR1, CRISPLD2, ARHGEF10L, CRYM, IL1R2, CFAP45, AOC1, CDKN1C, TLR7, SELP, CLIC3, RETN, GNG8, TREML1, ANKRD9, ADGRG1, GRB10, SEC14L3, BAMBI, KREMEN1, GADD45A, CCR5, SOCS3, EPS8, MGAM2, SLC1A7, IRF5, ORM1, GALNT14, PFKFB3, MRC2, GPBAR1, PCOLCE2, CPVL, CXCR6, IGF1R, PGLYRP1, C1QA, HLA-DRB5, LY6G6F, MYCL, RTN3, MGAM, HLA-DRA, LGALS2, CNTNAP3B, SBK1, ANXA3, ATP2C1, PPBP, ADA2, CTSG, CDK5RAP2, CR1, GP1BB, IL1R1, IGFBP2, SPATC1, SAMD14, EGF, FFAR3, CCR3

Column: 41598_2023_37606_MOESM2_ESM.xlsx-Severe_vs_Moderate_T3-gene_id
Caption: Supplementary Information 2
Genes (190): RPL26, PAGE2, FBXL3, ACSM5, POC1B, PSMC6, INHBA, LNX2, YOD1, DCUN1D1, HIGD2B, MS4A4A, FBXO30, S100P, SLC26A11, ZNF418, COMMD8, UQCRB, SLC38A2, WNT4, PPARGC1A, EEF1E1, TRAK2, GOLGA4, CHMP5, SNRPG, ELAPOR1, VSIG4, ARHGEF10L, HYCC2, ESPN, MOSPD1, RPL31, B3GNT5, HIP1, MS4A3, ERFE, DNM3, PLOD2, FNBP1L, ATP8B4, KLF8, PGM2L1, RPL36A, MADCAM1, HPR, PRUNE2, ZDHHC2, PTX3, PCOLCE2, COX7B, SPA17, MMP8, RPL9, ARG1, IL4I1, RGS18, CNIH4, RPS27L, SMR3A, RPS24, HACE1, SSX3, ANXA1, TMCC2, CD52, PSMA4, CD38, SLC6A19, PAGE2B, RPL23, TCN1, S100A8, RPL21, C5, FOLR3, GMPPB, TLCD4, CYP1B1, RETN, HP, DRC1, PPP1CB, EVI2A, OR10A4, RPL39, MRPL47, RPL7, TBCEL, KCNN3, NEGR1, S100A12, PDIA4, SLC22A11, RGS4, COX7C, RPS3A, CSTA, DDX3X, RPS17, ANXA3, HMGB2, MAP4K5, S100A9, RBX1, RPGRIP1, CCR10, TPT1, CXCR3, NDUFB1, RPL41, RPS15A, STOM, TOMM7, CLEC4D, CNKSR1, NDUFB3, PFDN4, TFRC, TDRD9, TXNDC5, ZNF112, COX16, CCN3, FGFR1OP2, TSPO2, CISD2, COXFA4, CD24, COPS2, TMSB15A, CLIC2, LY96, TIMM8B, RPL17, TMA7, EDEM3, HID1, PSMA6, NUDT4, PDCD10, PBX1, RPS27, HINT1, RPL22L1, RPL34, CTNNAL1, BEX1, HCRT, RHAG, RNASE2, MYL6, COMMD6, MRPS18C, CORT, BIRC2, KIR2DL4, PLAAT2, SDF2L1, RIOK3, ARL4A, RSL24D1, ACY3, ELMOD3, ITM2C, UGCG, SLC40A1, RIPOR3, HLA-DRB5, CD69, CKS2, RPS7, OLR1, RHCE, ITGB4, LGR6, NECAB2, DBI, ZAN, KRT31, TNNT1, CAPZA2, TXN, ZCCHC18, PFDN5, UQCRQ, ARG2, TFAP2A, MBNL1, ERVMER34-1
